Gene lists read by software from the paper's tables and supplementary files (Rummagene). Names were converted to human gene symbols, whatever the organism studied; row order is not kept.

Genes (9): ADRA1B, ADRA2C, NR3C1, ADRB2, ADRA1A, ADRA1D, ADRB1, ADRA2B, ADRA2A
Column: bjc2015133a.pdf-0-Table_1_Primer_sequences

Paper: PMC4453678
